Paper: PMC12099224
Source: Rummagene, which extracts columns of genes from supplementary tables. Genes are given as human symbols even where the study used another organism, and not in the table's order.

Column: CPR-58-e13785-s002.xlsx-Primer-Table_S2
Genes (22): PRRX1 SOX2 COL6A2 ZFP42 SALL4 DNMT3B KRT18 PAX6 RPE65 DPPA4 LIN28A VIM MMP1 ZEB1 SNAI2 KRT8 KRT19 COL5A1 COL1A1 SERPINF1 NANOG TYRP1
